Paper: PMC3878644
Source: Rummagene, which extracts columns of genes from supplementary tables. Genes are given as human symbols even where the study used another organism, and not in the table's order.

Column: v1.xml-Table_2-Gene_1; v1.xml-Table_3-Gene_1
Genes (5): CHRNA5 CHRNA6 CHRNB2 CHRNB3 CHRNB4

Column: v1.xml-Table_5-Unnamed_0
Genes (7): CHRNA3 CHRNA4 CHRNA5 CHRNA6 CHRNB2 CHRNB3 CHRNB4
